Gene lists read by software from the paper's tables and supplementary files (Rummagene). Names were converted to human gene symbols, whatever the organism studied; row order is not kept.

Genes (43): ADAM10, AP3B1, AQP1, ATP5F1D, BID, CDH13, CNTNAP2, COL1A2, COX5B, CSRP1, DMTN, ENTPD2, GPC1, GPRIN1, GSTP1, HMGB1, ITGB8, LRP1, MAPT, MGST3, NDUFS4, NRXN3, PDE2A, PLCD3, PPIA, PPP3CC, PRKCG, PTK2B, RAC1, RAPGEF2, RTN3, S100A1, S100B, SCG2, SIRPA, SLC3A2, SNAP25, SRC, THY1, TNR, UQCR10, UQCRB, VWF
Column: jpm-11-00503.nxml--Gene_Name
Caption: linked to AD and/or vascular processes such as blood vessel development, atherosclerosis, and coagulation (**Table 2**)  OB DEPs in MixD previously related with AD and/or vascular damage. FC; fold change. Unique peptides correspond to the number of exclusive peptides that have been used for the protein quantitation of each protein. The biological involvement information derived from the Metascape output filesCOL1A2CDH13GPRIN1CALMADAM10SNAP25SCG2SRCPPP3CCNDUFS4ITGB8NRXN3CNTNAP2THY1RAPGEF2COX5BPRKCGDMTNGPC1ATP5DVWFSIRPAUQCRBRAC1PDE2ARTN3PTK2BMAPTSLC3A2GSTP1PLCD3AQP1PPIATNRENTPD2CSRP1BIDMGST3AP3B1S100A1UQCR10LRP1HMGB1S100B

Paper: PMC8227984
